Paper: PMC6038352
Gene lists read by software from the paper's tables and supplementary files (Rummagene). Names were converted to human gene symbols, whatever the organism studied; row order is not kept.

Column: 13024_2018_Article_267.nxml--Unnamed_3
Caption: Ten subjects were excluded for low call rates, leaving 5**2**  Summary of PSP GWAS and PSP meta-analysisGene or nearby geneMAPTMOBPIRF4EIF2AK3STX6SLCO1A2DUSP10LOC105374976HECW1PLAC8NFASCASAP1IL2/IL21ANK3PPP1R21BMS1/LOC101929445GPX6RIN2LOC105371146NTRK2/AGTPBP1ANKRD7/KCND2CEP57LUZP2LOC107985783TMEM132B/LOC101927464SETBP1TEX36ANXA1/LOC101927281TOMM40ADCK1NRXN3TMEM38B/LOC100996590GRIP1KCNE4/RN7SL807PNELL2MRPL23/IGF2LOC100507205/HNRNPKP3
Genes (23): SLCO1A2, MOBP, NFASC, MAPT, ANK3, TOMM40, GRIP1, SETBP1, LUZP2, TEX36, PLAC8, RIN2, EIF2AK3, PPP1R21, NELL2, CEP57, ADCK1, DUSP10, ASAP1, STX6, IRF4, GPX6, HECW1
